Gene lists read by software from the paper's tables and supplementary files (Rummagene). Names were converted to human gene symbols, whatever the organism studied; row order is not kept.

Genes (5): FABP4, LEP, LPL, PPARG, UCP1
Column: 41598_2020_Article_61983.nxml--Gene
Caption: to manufacturer’s protocol. The RNA quality and concentration were determined with a spectrophotometer NanoDrop **1**  The list of primer sequences used in this studyTBPFABP4PPARGLEPADIPONECTINLPLUCP1

Paper: PMC7089999
